Gene lists read by software from the paper's tables and supplementary files (Rummagene). Names were converted to human gene symbols, whatever the organism studied; row order is not kept.

Genes (120): TCF12, HOOK3, NUP98, CCND3, FANCF, FEV, RNF213, CNOT3, MECOM, U2AF1, ARID1B, CNBD1, FOXA1, TSHR, LRP1B, RBM15, SGK1, GPC5, CTNND2, LARP4B, HOXD13, UBR5, PCM1, WDCP, GATA2, SIRPA, FUBP1, ATRX, PTPRD, CASP3, LCP1, CRNKL1, MITF, ETV1, JAZF1, TPR, FKBP9, H3-3A, CDH10, MALT1, RHOA, WIF1, PTPN11, ACSL6, USP8, GNAQ, RAD17, MTCP1, JAK1, TCEA1, TRRAP, PTPRC, CLIP1, PMS1, GOLPH3, LATS2, BCL10, MET, A1CF, TNC, CD209, NFE2L2, PTPRB, MDM4, CD28, RAD51B, CCND2, LEPROTL1, SHTN1, CDH11, ARHGEF10, ZNF429, MYO5A, ITGAV, EML4, MYH11, KDSR, ABI1, EGFR, FAM47C, ALK, ARHGEF12, TBL1XR1, HMGA1, PRDM1, STAG1, SS18, NDRG1, PTPN13, GRIN2A, FANCC, EPHA7, CEP43, RB1, ATF1, CSMD3, AFF1, RPL5, NFIB, PAX3, PIK3CB, XPO1, XPC, RANBP2, ZNF521, VAV1, HLF, FBXW7, ERCC5, MAML2, CDKN1B, FOXO3, GOLGA5, IL2, TGFBR2, CNTNAP2, NTRK2, POLQ, ID3, NUMA1
Column: media-8.docx-0-nearest_oncogene

Genes (148): CNTNAP2, RORB, UBR5, EPHA4, RAB6B, TLE1, ITPRID2, DIP2B, HLF, BLID, NARS2, ARPP19, SEC23A, ZCCHC9, TRHDE, TDRD15, RALYL, CCDC158, PDZD2, PTPRC, AFF1, TTC39C, PLEKHA6, NOL4, GOLIM4, FANCC, NRXN3, CEP70, RBSN, SI, GAB3, JAZF1, SGMS1, DOCK3, CDH9, ASTN2, FBN3, TRAF3IP2, CDH8, JAG1, SNAP25, MAML2, CXCL8, PSAT1, NALF1, PTPRD, TAFA2, PTPRA, AMY1C, SUCLA2, NDST4, GLRA3, NDRG1, ARHGAP21, TRIP10, RAD51B, DZANK1, SYDE2, MAGI1, HSDL2, AFTPH, DIP2C, UBE2E2, ZNF805, SLTM, LCP1, CBLN2, DISP1, DGKB, KCNH8, AMELY, NPSR1, CCND3, DPYD, RIPPLY2-CYB5R4, DEFB136, DACH1, SEMA6D, NUP98, CSMD3, MFHAS1, SH3RF3, WNT4, NFIB, NEGR1, TMEM108, TPK1, CLIP1, TXNRD3, GALK2, CSNK1G3, CBX2, MARCHF6, RAPGEF4, NTNG1, NLGN1, RPS6KA2, CPXCR1, RGL1, CDH7, QTMAN, HOOK3, ST6GALNAC3, PTPRM, PKN2, FOXA1, LRP1B, XYLT1, LUZP2, HMBOX1, OLFM3, ENPP1, FGF9, NBEAL1, POPDC1, NARS1, TMEFF2, RPH3A, TSPEAR, THADA, TTLL5, POM121L12, SGIP1, KALRN, ZNF91, GRIN2B, ARID1B, RBFOX1, MDFIC, PPDPFL, NDUFA9, CNOT2, ZNF804A, DMD, EFR3A, ZNF142, JAK1, BTBD7, VASH1, NAALADL2, FBXO33, NR3C2, ATRNL1, ILRUN, ABI1, FBXW7, SMURF1, BABAM2
Column: media-8.docx-0-nearest_gene

Paper: PMC12407836
